Source: Rummagene, which extracts columns of genes from supplementary tables. Genes are given as human symbols even where the study used another organism, and not in the table's order.

Genes (5): CREM RGS1 GNLY PTPRC GAPDH
Column: main.nxml-Table_1-Gene

Paper: PMC10944264
